Paper: PMC2745589
Gene lists read by software from the paper's tables and supplementary files (Rummagene). Names were converted to human gene symbols, whatever the organism studied; row order is not kept.

Column: 1471-2105-10-S8-S7-S7.xls-Sheet1-Locus
Caption: was a wide heterogeneity in the age of onset ranging from 1 year to **7**  Additional file 7Ataxia variation data. Variation data from Ataxia patients. The sites (position of the change on the mtDNA) are reported as per rCRS. The involvement of trinucleotide repeats expansion in all the known ataxia genes was excluded in all these samples  Click here for file
Genes (13): MT-CYB, MT-ND4, MT-CO1, MT-ND3, MT-ND4L, MT-ND5, MT-ATP6, MT-ND6, MT-CO2, MT-ND1, MT-CO3, MT-ATP8, MT-ND2

Column: 1471-2105-10-S8-S7-S3.xls-Protein-Gene
Caption: mutations were predicted to be deleterious/intolerant/disease-associated by at least one of the prediction methods, **3**  Additional file 3Summary of predictions of in silico tools for the reported variation. Result of the reported variation in the protein coding genes analyzed by SIFT, PolyPhen, PhD-SNP and PLHOST. The mutation is reported along with disease and predictions made by the four in silico tools. The number in the brackets in case of PhD-SNP prediction indicates the Reliability Index for the prediction. The worksheet named "tRNA" lists published mutations missed by the evolution based computational analysis, most of which are in the loop region  Click here for file
Genes (10): MT-ND6, MT-ND2, MT-ATP6, MT-ND3, MT-ND5, MT-ND4, MT-ND1, MT-CYB, MT-ATP8, MT-ND4L
